Gene lists read by software from the paper's tables and supplementary files (Rummagene). Names were converted to human gene symbols, whatever the organism studied; row order is not kept.

Genes (5): CD86 IL10 IL6 MRC1 VEGFA
Column: 12951_2025_3818_MOESM1_ESM.docx-0-Gene

Paper: PMC12661752
